Gene lists read by software from the paper's tables and supplementary files (Rummagene). Names were converted to human gene symbols, whatever the organism studied; row order is not kept.

Genes (99): ANO10, ORC6, NPAT, CTSZ, RAB3IL1, IPO8, ADCY9, CRYAA, STK16, IFIT5, POLR1G, KCTD12, HSPA1A, LAMP1, CD28, SNX2, DHFR, MARCHF8, KLHL20, PRC1, TMPRSS6, TREX1, PRRG3, SNRNP70, NEK2, DSN1, RPL5, BARX2, AP2A2, RACGAP1, GIMAP5, DESI1, KIF14, GINS2, PIP5K1A, PLVAP, PDF, CENPU, SF3B1, LST1, CCNE2, MRE11, CGRRF1, SCAMP2, DLGAP5, ESPL1, STAT5A, LARP4B, MAD2L1, HIRA, SELE, CDKN3, SFI1, APOL6, AURKA, ZC3H7B, DNAJC16, MRPS31, RPL26L1, ZCCHC10, FANCI, PRRC2A, STX4, EML2, LDLRAD4, CHMP5, TXNIP, ANKS1A, EEF1E1, ECHDC3, HTATSF1, ARHGAP15, MELK, ASPM, PTPN6, RRM2, CSF1, ZBTB11, DDX31, PEA15, MKI67, NFYC, SRPRA, NOC2L, INPP5D, ALPL, SNAI2, CENPN, MEX3D, SHCBP1, DBF4, LARP1, FKBP1A, ACBD3, CBX3, CREM, TIMM17A, AHCYL1, TFB1M
Column: 1471-2105-9-125.nxml--Gene_Symbol
Caption: We directly merge the three microarray data sets in Table 1, using the **2**  Genes in the identified prognostic signature. For each probe set the first column lists the subset of the eighty pairs which contain it. The pairs are ordered from 1 to 80 by their scoresRKHD1NEK2SNAI2KCTD12MKI67APOL6CD3EAPPTPN6PRC1RAB3IL1MARCH8C18orf1CRYAASHCBP1KLHL20STAT5AANKS1ACCNE2HIRARACGAP1SFI1MLF1IPINPP5DNPATC20orf172ZCCHC10GINS2TRA@///TRACLARP5DKFZp762E1312LST1DKFZP761H1710MRE11AIGHDIGLJ3HTATSF1SCAMP2DNAJC16ESPL1ALPLMELKRPL5CD28KIF14AURKATMPRSS6LARP1RPL26L1ADCY9SELERRM2ECHDC3ZBTB11CDC2CGRRF1NFYCKIAA1794CTSZIFIT5PLVAPSNX2AP2A2ACBD3TIMM17ALAMP1DHFRLOC651961LOC440354SF3B1PIP5K1AHSPA1ATXNIPSTX4CHMP5C16orf60BARX2FKBP1AMAD2L1TMEM16KKIAA0829BAT2NOC2LCDKN3IPO8SIP1SRPRD15Wsu75eDBF4CREMPEA15DLG7ZC3H7BAHCYL1CBX3GIMAP5IGHG1EML2PRRG3TFB1MTREX1MRPS31EEF1E1STK16CSF1PDFDDX31SNRP70ARHGAP15ORC6LIGHA1YDD19ASPM

Paper: PMC2409450
